Gene lists read by software from the paper's tables and supplementary files (Rummagene). Names were converted to human gene symbols, whatever the organism studied; row order is not kept.

Genes (20): UNC80 CADPS DACT3 C1QL1 COPA FLNB IGFBP7 CYFIP2 GRIK1 BLCAP SON GRIA2 NOVA1 AZIN1 KCNA1 GABRA3 GRIA3 TMEM63B GRIK2 FLNA
Column: 41467_2020_19048_MOESM9_ESM.xlsx-Schizo-AnCg-Gene_name
Caption: likewise indicated changes in editing levels in several coding sites (Supplementary Data 6 and **7**)  Supplementary Data 7

Genes (21): GRIK2 CYFIP2 GRIA3 CACNA1D NOVA1 FLNA SON GABRA3 FLNB UNC80 TMEM63B C1QL1 KCNA1 GRIK1 GRIA2 IGFBP7 AZIN1 CADPS BLCAP GRIA4 COPA
Column: 41467_2020_19048_MOESM9_ESM.xlsx-Schizo-DLPFC-Gene_name
Caption: likewise indicated changes in editing levels in several coding sites (Supplementary Data 6 and **7**)  Supplementary Data 7

Genes (19): FLNB UNC80 HTR2C COPA NOVA1 KCNA1 SON GRIA2 TMEM63B CYFIP2 GABRA3 GRM4 IGFBP7 GRIA3 FLNA AZIN1 BLCAP C1QL1 CADPS
Column: 41467_2020_19048_MOESM9_ESM.xlsx-Schizo-nAcc-Gene_name
Caption: likewise indicated changes in editing levels in several coding sites (Supplementary Data 6 and **7**)  Supplementary Data 7

Genes (30): IGFBP7 PUM2 BLCAP GRIA2 GRIA4 KCNA1 TMEM63B GRIK1 PCMT1 FLNA GRM4 CADPS GRIA3 ADARB1 SLC9A6 COG3 UNC80 GABRA3 C1QL1 APOB DACT3 NOVA1 AZIN1 CYFIP2 GRIK2 TSHZ2 SON FLNB CACNA1D COPA
Column: 41467_2020_19048_MOESM11_ESM.xlsx-Figure_4b-Gene_name

Paper: PMC7567798
